Paper: PMC9010950
Gene lists read by software from the paper's tables and supplementary files (Rummagene). Names were converted to human gene symbols, whatever the organism studied; row order is not kept.

Column: fphar-13-809454.nxml--Description
Caption: immune cell markers in the different molecular subtypes was analyzed using the TIMER database (**Table 2**)  Correlation analysis between RAI14 and related genes and markers of immune cells in breast cancerCorB cellCD79AT cell (general)CD3ECD2CD8+ T cellCD8BMonocyteTAMCD68IL10M1 macrophageIRF5M2 macrophageVSIG4MS4A4ANeutrophilsITGAMCCR7Natural killer cellKIR2DL3KIR3DL1KIR3DL2KIR3DL3KIR2DS4Dendritic cellHLA-DQB1HLA-DRAHLA-DPA1CD1CITGAXTh1STAT4STAT1IFNGTNFTh2STAT6STAT5AIL13TfhIL21Th17TregCCR8STAT5BTGFB1T-cell exhaustionCTLA4HAVCR2GZMB
Genes (36): CD68 KIR3DL3 HAVCR2 MS4A4A HLA-DPA1 IL10 KIR2DL3 CCR7 CD1C HLA-DQB1 TGFB1 IL21 IFNG KIR3DL1 STAT5B GZMB CD79A KIR2DS4 VSIG4 STAT5A KIR3DL2 TNF STIM1 ITGAX CD3E CCR8 IL13 ITGAM CD8B IRF5 STAT1 CD2 STAT6 CTLA4 HLA-DRA STAT4
